Gene lists read by software from the paper's tables and supplementary files (Rummagene). Names were converted to human gene symbols, whatever the organism studied; row order is not kept.

Genes (16): GALNT13, HMGA2, CDKAL1, CENPM, ADRB1, CALCR, LCORL, RALA, CCNL1, ADCY5, KY, CPEB3, LDLRAD2, NKAIN2, HHIP, PARG
Column: NIHMS50352-supplement-2.xlsx-ST2-Supplementary_Table_2_Meta-analysis_results_for_22_loci_in_European_samples_discovery_follow-up_and_combined_meta-analysis
Caption: weight in up to 26,836 individuals of European ancestry from 18 studies (Stage 1; **Supplementary Table 1**)

Genes (19): NKAIN2, ZNF385D, PARG, RALA, SLC2A4, CENPM, LCORL, ADRB1, KY, ADCY5, CDKAL1, GALNT13, CALCR, HHIP, HMGA2, CPEB3, CPB1, LDLRAD2, CCNL1
Column: NIHMS50352-supplement-2.xlsx-ST4-Supplementary_Table_4_Results_of_sensitivity_meta-analyses_performed_on_subsets_of_the_European_studies; NIHMS50352-supplement-2.xlsx-ST12-Supplementary_Table_12_Details_of_proxy_SNPs_analysed_in_follow-up_studies_if_the_lead_SNP_was_unavailable
Caption: weight in up to 26,836 individuals of European ancestry from 18 studies (Stage 1; **Supplementary Table 1**)

Paper: PMC3605762
